Paper: PMC3560210
Gene lists read by software from the paper's tables and supplementary files (Rummagene). Names were converted to human gene symbols, whatever the organism studied; row order is not kept.

Column: 1471-2164-13-677-S5.xlsx-miR-137-MFE10-Unnamed_0
Caption: addition, we have carried out a low and high stringency G-seed search for miR-137, miR-1**5**  Additional file 5Table S3. Low and high stringency G-seed search for miR-137, miR-153 and miR-218 targets  Click here for file
Genes (184): TIGAR, SP6, ZNF302, ZNF440, DOCK10, SH3TC2, DCAF17, DNAJC15, KLF12, MSANTD2, SPTLC2, PPP1R3A, ICA1L, MED22, CLVS1, CDK6, IRF4, SLC26A2, PTGFRN, SORBS2, GJC1, ZNF763, BACH1, GDA, FOXO1, FKRP, AACS, ZC3H6, PAPLN, HMGA2, ERICH3, TRIM59, MIB1, AMMECR1, PAX9, FUT9, SCAMP5, DIP2B, GXYLT1, LRRC20, IGF1, SLC41A1, KYAT3, SNRK, ESRRA, SLC4A10, MPP7, ZNF439, WWC1, C3orf52, CLIC6, MAP10, LIMA1, BMPR1A, CYP1B1, TOP2A, DSC2, CAPS2, NEXMIF, ARRDC4, ACVR2A, CNTN3, AFF1, NRSN1, KSR2, IL22RA2, ERRFI1, LRAT, PRDM2, GPR137C, PRKAA1, GPD2, NLGN4X, VASH2, UBE2W, ESRRG, CHM, DSTYK, KLHL6, MON2, EVI5, LAMC2, ADH1B, KCND2, FNBP1L, ZBTB34, B3GALT2, ADAR, NKAIN2, SYNJ1, GDAP1, ZNF587, ERG, ZNF700, ANKIB1, SCRT1, CACNA1C, RAPGEF5, EIF2S3, MOB3B, F9, CNIH1, PPP2R1B, CUL4A, MIMS1, ATPAF1, PURB, SRRM4, ATP8A1, PRRC2B, DCLK1, TNKS, GABRB2, ENAH, OTUD4, UACA, BCKDHB, ST8SIA4, PSD3, NAPB, ING5, LURAP1L, TET2, ZNF230, GRSF1, GADL1, NFIB, MXRA7, TMEM229B, AFF2, UBASH3B, SWT1, DYRK2, ZNF451, SLC12A5, FOXP1, CBL, ATP13A3, FXYD6, NRXN3, DUSP4, ONECUT2, PRKCI, PPM1F, BLOC1S6, ERBB4, CXCL12, SPRY3, SPIN1, ADAM19, ETNK1, PTBP3, GBP3, BSN, LGR4, SCN3B, EIF5A2, CEP63, OCRL, SLC35C1, ANKRD52, MTSS1, C1orf21, PPP3CB, PDE11A, TSLIG3A, ACSL6, BCAT1, PTGS2, DR1, SAMD5, UBE2K, LDLRAD4, SPTLC1, CTDSPL, PDE5A, TMEM87A, CNOT6L, PPARGC1A, LRRC19, AKT2, PHLPP2, CEP44, BCL2

Column: 1471-2164-13-677-S5.xlsx-miR-137-MFE14-Unnamed_0
Genes (61): PRRC2B, GDA, B3GALT2, CLIC6, CNTN3, NLGN4X, LRRC19, MPP7, ATPAF1, SH3TC2, LRRC20, SP6, OCRL, PDE11A, LDLRAD4, ZNF451, KSR2, DR1, NFIB, PPP2R1B, TMEM87A, MOB3B, TMEM229B, FNBP1L, IL22RA2, GBP3, NKAIN2, ZNF302, ERICH3, SLC26A2, CNIH1, LGR4, DOCK10, PPP1R3A, ATP13A3, F9, DNAJC15, KCND2, CAPS2, CTDSPL, GJC1, NRSN1, EIF5A2, DUSP4, TSLIG3A, C3orf52, SPTLC1, SWT1, ZNF763, BLOC1S6, ICA1L, CEP44, ZNF440, PPP3CB, PDE5A, SYNJ1, HMGA2, TOP2A, UACA, ESRRA, ZNF439

Column: 1471-2164-13-677-S5.xlsx-miR-153-MFE10-Object_id_25Gene_Symbol
Genes (109): SLC7A11, SCAMP1, MTMR12, RCOR1, GXYLT1, ACVR2A, CPEB3, IL36RN, ANKRD28, AKAP7, XPO4, IL20RA, LRP6, CPEB4, ZNF543, KLF5, ZNF507, TEAD1, TNRC6B, PAFAH1B1, YTHDC1, PNMA3, ENAH, KCND1, C6orf120, INSR, CTSC, SLITRK2, IKZF2, RASA1, REV3L, ATP1B3, BCAT1, GRIA4, ONECUT2, GFPT2, LIPG, PGM2L1, ADCY1, SPRED1, OPCML, UNKL, BPNT2, SH3TC2, TENT5A, TNKS, SLC36A2, CTDSPL2, BTBD7, ITGA1, CDK6, DNM3, CLCN5, FBXL17, FBXO28, DAAM1, SUPT7L, SOX11, SPOPL, STX2, ACTC1, BCL6, DENND6A, GABRA4, WDFY3, ZNF248, RSBN1, PTPRD, ST8SIA3, CCND2, DUSP3, MYB, RIMKLB, FRS2, RAPH1, IGF1, ETNK1, MKLN1, AP1S2, RECK, ARPP19, PPP1R3A, TAF4, PTAR1, SLC4A4, CHN2, DAB2IP, SOCS6, DCLK1, ZFP14, MIDEAS, PTGR3, DNAJC27, RGS7BP, C21orf91, CAPN5, ZNF605, GALNT1, PLXNA4, DOCK11, OGA, LTBP1, PAXBP1, BACH2, RNF26, TMOD2, CRAMP1, KCND2, CPEB2

Column: 1471-2164-13-677-S5.xlsx-miR-153-MFE14-Object_id_25Gene_Symbol
Genes (66): MYB, MTMR12, PNMA3, ADCY1, ARPP19, SPOPL, DENND6A, XPO4, PTPRD, LRP6, GXYLT1, ZNF605, RASA1, KLF5, SLC36A2, ETNK1, RGS7BP, MIDEAS, ENAH, ATP1B3, DNM3, REV3L, SLC4A4, ST8SIA3, DOCK11, CPEB3, TENT5A, RNF26, GALNT1, C6orf120, CAPN5, SPRED1, BTBD7, CRAMP1, RSBN1, PPP1R3A, RECK, ONECUT2, RIMKLB, IGF1, TAF4, DNAJC27, AKAP7, IL36RN, DAB2IP, GABRA4, RAPH1, CLCN5, KCND2, CHN2, IL20RA, FBXL17, RCOR1, SOCS6, C21orf91, SLITRK2, PTAR1, ZNF248, ITGA1, SLC7A11, TNRC6B, KCND1, SCAMP1, BPNT2, OPCML, STX2

Column: 1471-2164-13-677-S5.xlsx-miR-218-MFE10-Object_id_25Gene_Symbol
Genes (1081): KPNA1, TASOR, UBE3A, COQ10B, SGCD, PCP4L1, RNF111, LYNX1, RSBN1, RECQL5, RAB22A, TMF1, XRN1, CTC1, CDK19, SH3TC2, ZNF468, G6PC2, SEMA6A, FOXO1, UBE2V2, TMEM63A, TXNDC17, CHST3, DGCR2, BMX, ZNF331, ZZZ3, TOMM5, SOCS6, BCL11A, RAB11FIP2, STX17, ZNF117, PAQR6, CBFA2T2, PIK3C2A, DIXDC1, SHISAL1, EMX2, PECAM1, AFF2, LYSMD3, SOX5, RABL3, ZMAT4, TMEM132B, IQCK, SIK2, DACH1, LPAR4, PPM1E, TRPS1, CACNA1C, CHD6, CGGBP1, TRMT9B, VCF1, GID8, HTR2A, PCDHA9, SEMA4A, DCLK3, GATAD1, CIMIP5, COMMD9, VAT1, TBC1D5, SAXO6, STX2, MYO5A, SLC7A6, CAV3, SH2B3, LGALSL, PTPRE, CSNK1G1, DSCAML1, MAN2B2, ASAP1, RASSF2, NTRK2, SH3PXD2A, EGLN3, ECT2L, WBP1L, PNPLA3, SYN2, DDX51, SRPRB, AP4E1, ZNF776, WDFY3, NAPEPLD, SHTN1, LRP1B, GRIA4, SCN2B, ZNF561, SYNGR1, TMEM185A, JMY, NLK, CADM2, FAM78A, SNX19, ITPKB, PHC3, ZNRF1, CCND2, ENC1, SH3RF1, S1PR3, DGAT2, NPAP1, DCP2, USP9X, CAB39L, WDR26, UNC5D, ABCG2, STRIP2, CEMIP, ADAMTS6, PNMA3, LIMD1, NSG2, ARL5B, TMEM43, RUBCNL, THAP6, ZSCAN26, CBX7, SHROOM2, ZYG11B, PDLIM2, PPM1F, PLXNA4, GRIN2B, HMG20A, FAM53B, TBXT, RNF38, ARHGAP28, ZNF106, CACNB4, TNFAIP1, UBE2G2, KLHL18, GPC5, HIP1R, KIAA0930, LIFR, VAMP7, TSPAN9, RET, PRDM14, OPCML, PREX1, ZNF592, YOD1, USP31, FAHD1, PEA15, ERAP1, GLTP, CALN1, GIMAP6, MTTP, STXBP4, TTL, ITGA2, PIGN, CCSAP, LAMP1, PCDH11X, DBT, CBLN3, CLCF1, CEACAM1, MIDEAS, VMA22, PKHD1, ZC4H2, CYCS, ARFGEF2, SNX22, TGIF2, NT5DC3, ENAH, AP3M1, IGF2, FBN2, H3-3B, SMAD3, EFNB2, IGFBP3, PTCH1, TEAD1, UBE2W, ZFYVE26, NSD2, SPECC1L, PHF19, HOXA1, TIAM1, CST9, MAP9, HOXD10, FZD7, DCAF11, KCNIP3, SLC6A1, ADAT2, CBX1, GNB1, GCH1, APOLD1, STX7, VANGL1, YIPF1, ARHGAP26, KLF12, VGLL3, HIPK1, CRTAP, ADAM10, MKLN1, ESS2, COL4A6, TATDN2, BMP8A, APOL6, KCNA3, NOM1, MESD, GFOD1, VPS39, TPPP, CD59, NFE2L1, CD36, MAGI3, MYCBP, GPR26, DNA2, ACER2, SLC2A6, SAPCD2, ADCY1, MTMR1, REPS2, COMMD6, SLC5A3, ZNF654, TNRC6B, ARL5A, ZNF761, SPOPL, RS1, C1orf21, WDR33, CARMIL1, FOXO3, FAM13A, VPS13D, POF1B, PEAK1, MDFIC, GSG1L, CCDC78, JPH1, ZMIZ1, SOST, SAMD12, LRCH1, PDE4DIP, FRMD4A, TET2, SYNM, NOTCH2, KMO, GNG4, AKAP8, DEFB132, CXCL9, CYP20A1, NFAM1, HEMK2, GHITM, MACROD2, SHB, ARK2C, SHC4, TLX1, UVSSA, PRSS8, GPD2, PRND, DCP1A, YIPF6, TRMT13, GJC1, FAM219A, CLCC1, CLEC5A, CILK1, HOXB3, AFF3, ASPNAT, ASTN1, CYP2U1, VPS45, ERP27, GABRG1, ADGRL1, WDFY1, SYNGR3, TFEC, TMEM25, ZNF264, RAB3IP, PPIE, BNC2, AFF1, ETNK1, NLRC3, SYS1, PPP3R2, LAMB3, MBD2, MDGA1, IGF2R, ZFX, EPHA8, PNRC1, GADL1, MTUS2, H6PD, KIF1A, SH3D19, PSME1, MRPL35, OTULINL, MC2R, SLC23A2, SCML4, ITGA4, HIF1AN, RETREG1, COTL1, STAU2, PTBP3, DCTD, UPF3B, DKK2, CD8A, SMG1, UNKL, LRP11, ICA1L, HTR2C, INHBB, CD1C, FAM9A, AP1S2, KPNA6, TPD52, ADGRG3, ABCE1, GNB4, NMT2, NR2E3, GLDN, NAIF1, GRIA2, HOOK1, GABRA4, RPP14, SPTBN1, METTL8, SERPINB9, ABI2, GNAI2, ENTPD1, RBM33, ZBTB47, BEND3, TTC9, SH3GL1, ELOVL6, GPR85, THBS1, SNX1, THSD4, SENP5, AFG2A, ADGRG1, LCORL, RFXAP, BTBD1, ZNF445, DTL, SRCIN1, PPM1H, RRP1B, NRN1, SLC6A15, BAZ2B, TMEM140, GNRHR, LZTS1, DIS3, ADGRL3, TRAF2, SMU1, CYBRD1, SYNJ2, COL19A1, ZNF320, EGFLAM, COLQ, LASP1, SRD5A3, LRIG1, PRKAA2, ARL15, ICOS, TMEM167A, UBOX5, RAP1GAP2, NUMB, XKR5, HEMK1, ZNF605, SPRY3, TTPAL, GSKIP, SEC61A1, SLC6A17, FBXO41, TCF7, ENDOD1, EIF5A2, MYO1E, RGS6, PTPN21, PAG1, HECTD4, MAL2, YPEL2, FBXO11, KCNA1, B3GAT1, RER1, ASCC3, RBFOX2, SLK, ANKRD40, CCDC6, FAAP100, CDX1, HNRNPA3, TRAK2, VEZF1, GABRB3, ZFP91, ZNF587, ERBB4, IGSF22, HLF, MCPH1, POFUT1, GALNT15, TMEM123, HBS1L, SMG7, SIKE1, AGPAT4, ZFAND5, NGEF, CDC42SE2, MVB12B, ABL2, AAK1, MTHFSD, KLF9, MON2, PPM1M, ADGRB1, ZNF404, SNX4, CHSY1, CGNL1, RUNX2, LAMP2, STUM, POPDC1, SHANK2, DCLK1, CUL3, SUSD6, CA5B, RABEP1, NCBP1, WIPF3, MTURN, SMIM8, PLAG1, GK5, MAP1LC3C, ZNF831, TMEM8B, RASGEF1A, TKFC, GLIS3, HGSNAT, PRKCI, ZNF488, OTUD7B, ARMC7, MTMR6, MYDGF, SLC46A1, SHOC2, PCGF5, CDK6, TMX1, KIAA0319, L3MBTL4, H2AX, SLC12A6, SLC10A7, ADAM11, LPIN1, SPN, GDF2, MID1, SLC6A6, IKBKB, SIX4, ATP11A, SAMD5, EZH1, EIF2S3, SYNJ1, YAF2, ST8SIA3, BTRC, MRPL19, PDE11A, WFDC10B, MTMR12, CALCRL, AP4S1, PRKX, SLC34A2, GASK1B, RNMT, IKZF1, SATB2, ATXN10, LYRM7, AGAP1, SLC26A9, CDH2, CTNS, SNX18, PPARD, TRIM25, BAP1, RBBP9, FMNL3, CD177, TXNDC5, PCLO, SGCB, MTPN, DCAF4L1, VAPA, NXF1, JAZF1, DOCK9, ZNF609, PTGS1, FAM124A, ATP2B4, ITPR2, NUFIP2, CD300LG, SPON1, FRAS1, ALKBH4, SFXN3, AMMECR1, SLC9A2, FOXK1, DNAJA4, SNTB2, TMTC1, MAT1A, ANKRD13B, IL20RA, TRARG1, SEC14L3, MKX, TMEM182, AKNA, PGR, ACOX1, XYLT1, ARSB, MAP4, RAPGEF5, RIPOR3, HMGCL, CLN8, MINDY2, ONECUT2, MRPL4, ERMP1, PALLD, SV2A, FBXO31, RMP64, ZBTB24, DCAF12L1, RAB33B, RPS23, RDH8, DPYSL3, EPM2AIP1, FBXO27, ITGAL, PPP1CB, CORIN, PRELP, TMPO, SS18L1, COLGALT1, OPN4, SASH1, HDAC4, FBXW2, MAPT, AGFG2, MECP2, ARHGAP5, ZNF793, ERICH3, MRPS27, TANC2, SLC30A8, GAS7, KLHL25, DNAJC16, AKAP13, ADO, GLIPR1, ADCY2, CCPG1, IMPG1, DCX, RUNX1, ASB4, PLAGL2, ATP1A2, CCR5, KIAA1755, MAP3K20, PXYLP1, CHST6, FBXL2, CYB561, SRRM4, PJA2, ELFN2, CCSER2, XK, GOSR2, NODAL, MDGA2, FEZ1, CLEC16A, PTPRM, FREM2, NOL6, EXOC5, NUP50, MTX3, IVNS1ABP, FAM131B, FGF7, ADGRE2, SPTLC2, KLF13, NCAN, KIAA0513, TVP23A, ARHGEF15, GALNT6, MBD6, PCGF2, RAB8B, KCNK6, PNPO, ATP10B, RASD2, GRK3, PDCD6, ODR4, DZANK1, MTCH2, PLCXD3, ACADSB, TCF12, ABHD2, PALM2AKAP2, TTYH3, SPIN3, ALG9, MYO10, ZC3H12C, ZBTB8A, FAM20B, CD84, ELOVL4, ZNF470, TSKU, CERS6, SMCR8, PHF21B, ZC3HAV1, KSR2, NIPA1, PXMP4, API5, ZNF623, DHFR2, BCAT1, MIB1, TBC1D2B, PUM2, ADAMTS5, OTP, RAP1GAP, DPY19L4, SOX21, ADARB1, PBRM1, DNAJC19, DNMBP, PAX1, SOCS4, MYPN, MOB3C, DDX54, GZF1, ATRN, GLCE, NSL1, PLEKHA6, SLC2A13, SLC12A2, ZFYVE16, PPP1R3A, ANAPC16, SCRN1, PIGX, WNT5A, ZNF813, PTGER3, ANKRD52, ALDH5A1, ZDHHC11, ALPK3, PSD2, RTP1, IDS, RHOBTB1, LONRF2, PIK3R1, SERAC1, HIP1, SLC24A4, DTX4, HIF3A, SGK3, FNDC9, NUDT10, ZNF37A, POLR3G, OTULIN, ADM2, TBX18, RCBTB1, ST8SIA5, MIER3, PEG10, TAF5L, LRP6, MOB3B, TUB, CENPN, CNTNAP2, TULP4, TPCN2, UTP25, IYD, OLA1, RNF114, DUSP5, PAPOLB, MARK1, PLEKHA7, KLF3, ACVR2B, SYT11, CANT1, VXN, CALHM1, MAB21L3, TK2, AGPAT3, FAF2, BACH1, SH3BGRL2, NSMF, IL16, ARL4C, SPRED2, RAB37, TMUB2, PAQR5, AKIRIN1, WWC2, TATDN3, ABCG4, TRIM67, F13A1, CFAP65, BICDL1, JMJD6, AKAP5, VAV3, GUCD1, FYCO1, ARB2A, GCNT1, ZNF681, GNA12, PPP1R12B, ABCA13, SLC35F6, HLCS, CLK3, MAP1B, ETS2, SFRP2, ATP9B, TNNI1, PHLDA1, CCND1, DIAPH2, RNF144A, DCBLD2, ST8SIA2, MMD2, EDA, CAMKK2, TRAF1, RBSN, IRAG1, HK2, EDNRA, SMC1A, PLPP6, C19orf12, KNCN, ANKRD50, GOLGA7, HP1BP3, FGF12, NTNG1, RXRB, FOXN3, XPO5, KCND2, NLGN1, SEC16B, ULK4, BIRC5, GTPBP10, INSR, SFMBT2, METTL16, TMEM47, RNF144B, ZNF471, SGPL1, AHRR, KIF21B, PAIP2, FAM9B, KATNAL1, OPRK1, SCARA3, DESI2, ZSWIM2, MAGI1, BCL2L2, EXOC2, TMEM237, CYB561D1, CACUL1, KIF1B, CHL1, PDPK1, SIRPA, ZBTB40, NAV3, TACC1, MAPK1IP1L, LAMP3, IL1R1, SERPINB8, NAA30, VSTM4, INTS6, LDLRAD4, RAB31, CA13, UBE2O, THRB, FGD5, HECTD2, SLC6A20, ARNT2, ARHGEF39, MAP4K4, ZSCAN32, RNF125, RIMS3, SCAMP5, MSL2, PLCL2, KIAA1549L, LDB3, JADE2, AFDN, CREBZF, EHF, TENT4B, ADCY9, PSD3, ADAMTS14, GPR132, ZHX3, FRMPD4, SP1, STEAP3, RRP15, TPRG1L, EPS8, RIMBP2, LNPK, KCNMA1, NEXN, RANBP10, PAPPA2, WASL, TIGD5, BTBD9, PKN2, SLC1A2, MOSPD1, IBA57, ERP44, ZNF562, PML, VOPP1, TBC1D8B, YTHDF3, CRCP, DENND11, CACNA1I, PARD6B, SCRT2, ZBTB41, CABLES2, PRKDC, GPR158, CORO1C, GDE1, CRNKL1, IGF1R, MEGF9, MED1, PHB1, TULP3, GPAM, SERP1, GEMIN8, ANO3, SHPK, H2AC11, CCDC93, FUT9, HS6ST3, SUFU, ATG16L1, C3orf62, ANKRD34A, SGTA, SPATA18, DIDO1, CHURC1, LIN28B, MBP, EBF3, PPP1R15B, NEBL, SLC9A9, PPP2R1B, DPY19L3, SLC38A1, CLDN19, ADIPOR2, KLHDC8A, NAA15, DNAAF9, SLFN13, ZNRF2, ZNF510, GSE1, CNOT6L, CD302, ZFP14, ARL8B, SLC11A2, PTPRT, PRSS23, PDGFRB, RXFP2, ANKRD45, PRELID2, OTUB2, RAP2C, ATP8B2, ANTXR2, ILF3, PHF20, JADE3, DCDC2, DCAF10, SP100, ZBTB39, ELOVL2, PARP14, SLC29A3, TSLIG3A, PRELID1, DYNC1LI2, ITM2C, ARGFX, WIPF2, LHFPL2, PANX1, PPARA, ST8SIA4, KCNE1, KLHL31, TTC22, DDX17, PDE5A, PRH2, ZNF33A, TRAF5, ETV1, CERS5, COL10A1

Column: 1471-2164-13-677-S5.xlsx-miR-218-MFE14-Object_id_25Gene_Symbol
Genes (621): TMUB2, FAM9A, DCLK1, CILK1, PXMP4, ERMP1, SPATA18, CCDC78, CDK19, GASK1B, NXF1, PHB1, PSD2, TMEM8B, ST8SIA2, IL1R1, DNAJC19, IVNS1ABP, KLHL18, ERAP1, ATP8B2, PRKAA2, SNX1, ADGRL1, ONECUT2, PCDHA9, NUDT10, SGPL1, ACVR2B, ZNF605, NUP50, MAP3K20, SH3PXD2A, IL20RA, ABCE1, FOXK1, CCND1, LRCH1, CLEC5A, HTR2C, GSG1L, PAQR6, ARK2C, FAF2, XK, AHRR, RECQL5, CALCRL, AP4S1, DCBLD2, VPS45, SLC6A17, MTMR12, MTPN, DNMBP, TMEM140, PAIP2, CDK6, GPR132, DIDO1, COMMD9, PBRM1, RAB31, PPP1R15B, PTGS1, HS6ST3, CCPG1, TULP3, ZNF488, ADCY9, ADAMTS14, TMTC1, FAAP100, PLXNA4, TGIF2, TRAF2, EDA, TBC1D2B, CBX1, CD84, PLCL2, LONRF2, TMEM47, PIGX, FBXO27, NODAL, RIPOR3, ABL2, SAMD12, MDGA1, AP3M1, SLC6A15, AP1S2, CCND2, SPECC1L, GLIS3, ENDOD1, IGF2, SLC34A2, CORO1C, GDF2, ZNF587, ZBTB39, EIF2S3, MTURN, FUT9, NFAM1, SLC1A2, AFF2, KIF1B, ARHGEF39, ZFP91, LIMD1, GABRB3, C3orf62, SCN2B, ZSCAN32, ABCA13, TSPAN9, TMEM123, ZNF623, RBM33, ADARB1, THSD4, ADIPOR2, GNG4, PXYLP1, ABCG4, PCGF2, ANKRD40, RASSF2, DCLK3, PTPRM, CD1C, PPM1M, TATDN3, CERS6, API5, BICDL1, FAHD1, COL4A6, SMAD3, BNC2, LDLRAD4, TNNI1, ITGA4, ABHD2, CLCC1, RUNX2, SH3TC2, SLC12A2, DNAAF9, ARNT2, PDCD6, ZNF471, SUFU, AGAP1, CHST6, FGF7, HIPK1, DPY19L4, B3GAT1, PJA2, SLC11A2, UBOX5, SFMBT2, DDX54, GSKIP, CYP2U1, PCDH11X, MTUS2, PDE11A, CYCS, ATRN, HIP1, GUCD1, SGCB, MAP4K4, RAP1GAP2, CA5B, NT5DC3, MIB1, GTPBP10, HMGCL, RPP14, GDE1, CAV3, SHPK, SYNGR3, PCGF5, COLQ, HEMK1, CD36, ZNF445, NOL6, GPR85, KLF9, ZYG11B, ARFGEF2, CCDC93, DDX51, MESD, HEMK2, PARP14, VAPA, OLA1, OTULIN, PPARA, SMC1A, BCL2L2, PHLDA1, MIDEAS, CYP20A1, LZTS1, MAP1LC3C, GRIA2, MECP2, GCNT1, ECT2L, H2AX, DCAF4L1, DCX, KIAA1549L, RBBP9, CLDN19, PIGN, UPF3B, KSR2, ZFAND5, UVSSA, RNF114, MDFIC, VOPP1, SGK3, SMCR8, MRPL35, TRMT13, SPRED2, SERP1, ZNF592, SIKE1, DCP1A, CGGBP1, GRK3, CDX1, SYS1, GSE1, ST8SIA3, ENTPD1, CCSAP, PHF20, DENND11, LRIG1, SH3GL1, CTC1, KIF21B, TRAF1, ELOVL2, KIAA0930, NFE2L1, GATAD1, TANC2, FAM9B, MTX3, PAG1, NAPEPLD, RAB3IP, TRAF5, FBXO31, FGD5, KCNE1, CLEC16A, RBSN, ARB2A, EZH1, GNAI2, PHF19, NLGN1, CALHM1, SRPRB, ZNRF1, ICA1L, ITM2C, SNX19, GPR26, ARL4C, UNKL, COLGALT1, DDX17, ATP11A, MVB12B, PECAM1, PPP2R1B, SNTB2, GID8, ERP44, VAV3, CSNK1G1, EGLN3, ADCY2, MAP4, IGSF22, WIPF3, SLC38A1, TK2, GNB1, TMEM185A, DTX4, CENPN, WDFY1, SMG1, AGPAT3, CRNKL1, KCNMA1, TMEM25, GALNT6, EFNB2, METTL8, PTPRT, ZNF106, ALG9, MID1, PCLO, SIK2, ARHGEF15, ZNF404, THBS1, CDH2, LAMP3, RAB22A, PDE5A, ZNF761, MINDY2, CBX7, GEMIN8, COTL1, RIMS3, C19orf12, OTUB2, ANKRD50, TBXT, PEAK1, SCRN1, RAB33B, MTMR6, FAM20B, SLC9A2, GNB4, KPNA1, ZNF793, ADM2, UTP25, AFDN, TNFAIP1, DBT, TEAD1, ZBTB40, DGAT2, COQ10B, CNOT6L, NSD2, PRSS23, MYO5A, KPNA6, BEND3, NLK, PSME1, CBFA2T2, H3-3B, ARGFX, RNF125, MED1, SERPINB8, SPRY3, IYD, CLN8, SLC23A2, DCAF10, KIAA1755, NGEF, CANT1, DGCR2, RXFP2, DKK2, PRELID2, WIPF2, PPM1F, EXOC5, YPEL2, INSR, ANKRD34A, TTC22, SEC14L3, DPY19L3, SERAC1, DYNC1LI2, KCNA1, SH3D19, MCPH1, SEC61A1, PANX1, PLEKHA7, COMMD6, ERICH3, IL16, AGFG2, RET, GAS7, PDPK1, ZDHHC11, SHTN1, ZNF609, PEG10, WDFY3, BTBD1, TRIM67, LPIN1, PNPLA3, RAB11FIP2, SH2B3, TXNDC17, PHC3, RPS23, RABEP1, CA13, IQCK, VPS39, ZNF33A, H6PD, HIF1AN, SCAMP5, MTTP, KLF13, ABI2, ENAH, ADAMTS5, AKAP13, ADGRE2, PPM1E, AFG2A, REPS2, SLC7A6, EPHA8, OTUD7B, SMIM8, CERS5, HLCS, TPD52, PLAG1, ETNK1, BTBD9, ZHX3, FOXO1, NR2E3, PIK3R1, SHROOM2, LIFR, PAQR5, IGF2R, DOCK9, NTRK2, SOX21, MON2, SLC29A3, LDB3, CD59, LAMB3, SLC10A7, PDGFRB, NIPA1, FGF12, FMNL3, CCDC6, HOXD10, POFUT1, PALM2AKAP2, VEZF1, CYB561, KIAA0319, PDE4DIP, JAZF1, GALNT15, HIP1R, TMF1, MTMR1, NAIF1, PALLD, ITPKB, FAM131B, ZFYVE26, CNTNAP2, MSL2, RIMBP2, LASP1, YTHDF3, UBE2O, SIX4, MAPK1IP1L, TXNDC5, CD302, IMPG1, RUBCNL, PRKCI, NSG2, RGS6, PPM1H, ASPNAT, ARSB, PTPRE, MYDGF, RXRB, PAPPA2, CREBZF, TLX1, ZNF681, SYNGR1, NSL1, KLF3, GABRA4, CARMIL1, MBD6, GOLGA7, ZFP14, SFXN3, KCNK6, ACOX1, MACROD2, TPPP, FBXO41, RDH8, PAX1, TUB, ATP10B, OPRK1, KLHDC8A, VXN, TPRG1L, CLK3, LNPK, FAM13A, FAM78A, SLC2A6, DTL, SEMA4A, TVP23A, HECTD4, SHANK2, ANAPC16, ASB4, TNRC6B, ESS2, PEA15, RHOBTB1, CBLN3, ADGRB1, LYSMD3, ALKBH4, CD300LG, TFEC, TBC1D5, SLFN13, ZNF831, ADAM11, VGLL3, TCF7, TENT4B, NOM1, CIMIP5, CGNL1, PPP3R2, ADAT2, MYO10, PRH2, ODR4, NOTCH2, DZANK1, SLC9A9, SV2A, XPO5, ASTN1, MAPT, SAPCD2, LRP11, MRPS27, CD8A, IGFBP3, SOCS6, ARMC7, KLF12, NPAP1, GLDN, PNPO, ITGAL, FBN2, SMG7, MAT1A, RNF144B, SMU1, ADO, SHISAL1, DNAJC16, BCAT1, ZNF776, ALDH5A1, MBP, LIN28B, CCR5, TASOR, RAP2C, CHSY1, LAMP1, IDS, TSKU, VMA22, CABLES2, KIF1A, ST8SIA5, CHURC1, NLRC3, ADGRG3, TMEM63A

Column: 1471-2164-13-677-S1.xls-Sheet1-Gene_Symbol
Caption: significant candidate genes that were differentially expressed between two groups (P<0.05) (see Additional file **1**)  Additional file 1Table S1. DE gene list  Click here for file
Genes (380): ARHGAP4, MAP2K1, FAM50A, RNF141, FAM234A, NR3C2, CEMIP, DSEL, SPATA13, SBNO2, PPP1R12A, OSBPL5, CD302, BRSK2, EFNB2, SNX22, HECTD2, PLEKHA4, BRD4, GOLIM4, GMNN, ZNF205, PIGQ, PIAS4, TYW3, GSK3B, FBXO33, FLNA, STAT2, TM2D2, DIRAS2, KIF3C, FASTKD2, ERBB4, KLF9, PROX1, ETS2, RYBP, METRN, SELENON, FADS2, NUFIP2, FZD3, TVP23B, TRABD, GDPD3, LGI1, MOV10, CYP26B1, MRFAP1, SUGT1, FBXO34, ZNF524, TMTC1, SLC11A2, CAPS, PLS3, SPRED1, NCLN, CPEB4, NRDE2, UPF3A, DNAAF4, NADSYN1, CHST6, IFNAR2, NAGLU, CYTH4, ATRN, PPAT, SREBF1, ZBTB47, IZUMO4, DEF6, CYP1B1, C17orf75, ATXN3, DUSP14, ZNF641, AGRN, SUN1, PLXNB1, MXD1, SNX27, TDRD9, TMED7, PSMD6, CPSF4, SPIN1, RRAS2, SRGAP1, SYMPK, TTYH1, PPFIBP1, CCAR1, DDX3X, ADAM22, SYNJ2BP, MTCP1, C1QL1, DPYSL2, PDE9A, HECW2, ACVR2B, PELI2, NOL4, DNAJA4, SIGIRR, CFB, GOLPH3, TUBE1, DPM1, ATOSB, ATP2A2, CNNM3, RCVRN, COL20A1, CLIP4, PLPP1, ATOSA, N4BP2, DDX47, NOAZFP, PHKB, IGSF6, DPP9, MUC1, PBX1, GLS, CD46, CYLD, FAM8A1, PHF20L1, RUNDC1, LAMC3, DCP2, SEC31A, HBB, PA2G4, SLC39A8, MAGOH, RORB, RAB3IP, HSD11B1, SRPK1, ST7, BAK1, FYTTD1, FAAP100, MNAT1, SNRK, NELFA, SCML1, CCDC47, NBPF9, PLA2G4A, SCNN1D, NFKBIZ, PLEKHO2, ABCB7, CUEDC1, MLXIPL, NGDN, EPHA4, POU2F2, RAP2A, CAB39, NEK11, DCBLD1, CRBN, MYOM1, COG3, GLIPR2, PABPC5, CNTN3, USPL1, TMEM25, RAD21, USF2, WDR33, WDR26, TNFRSF14, BCLAF3, ANXA11, MAP3K11, SLC35D4, PDP1, GJB6, PARP10, PPP3CA, CEP164, LYL1, ATG12, UGGT1, STAB1, SOSTDC1, FBXO21, NUP188, ZNF615, MAP2K4, TP53I13, MST1, DLC1, FNBP1L, PPIG, B4GALT5, AFF4, AQP1, ARHGEF7, PHYHIPL, IRAK1BP1, HSPH1, CDK11A, TSPYL1, NTNG2, DENND4C, PKN1, ZFP91, SLC35F1, CCT8, RPS6KA1, CCS, NCKAP5L, ATP2B4, SLC38A3, IFI35, MAMDC2, TAF2, HOOK3, ZNF644, HNRNPDL, TMCC2, SPHK2, EHD4, GLRB, HSP90AA1, SEMA3A, RDH11, PCNX3, ANKRD33, BRINP3, NAPG, TACC1, SPTBN1, CDCA7L, CARD9, NCEH1, CDC14B, VAPB, CANX, EML3, KCNN3, ZSCAN31, ARPP21, DOCK9, ZNF365, AKNA, MYO9B, CCDC6, CACNA1C, CCND1, CASP8AP2, PLXND1, TMEM222, GJB2, GNL3L, YWHAB, TPD52L1, USP9X, SLX4IP, TBX2, SRPRA, ATP8A2, ZNF10, UBE3C, SZT2, ACTN4, GMIP, RECQL5, KAT6B, TSPYL4, BAG4, SCG3, CCN2, MINDY1, RTN1, NFIC, FBXW11, GAL3ST4, STAT1, RRBP1, ZNF562, PGAP6, ATP2B1, GAA, PLAAT4, HSD17B6, ZNF143, HEATR5B, ITPR1, PIEZO1, ZFAND5, TMUB1, CCT2, ITM2B, AKAP13, BCL7C, HEXD, TECPR2, FSTL3, CPNE8, PTDSS2, MTMR12, WDR81, MAGEE1, CNIH1, TGFBRAP1, GLUL, PACSIN3, ZRANB1, MYO5C, CYBC1, GPC1, PCSK4, STK38L, TTC14, UBA7, SIDT1, MATCAP2, SLC25A29, DHX29, EIF5, CASKIN2, SCN1A, CALD1, GSDMD, CLCN7, MTF2, SLC27A1, IRF1, KPNA3, ARAP2, TIAM1, SORBS1, NPY1R, TUBGCP6, M6PR, GNPNAT1, SLC12A8, MRPL49, PLCD3, MAP4, RENBP, ABHD3, CCL8, DDX6, CCSER2, SFMBT2, SLC12A9, WHAMM, A3GALT2, TFAM, KBTBD4, ANKS1A, RNF19A, BGN, SELENOI, LSM11, MTM1, MOBP, LGI4, ARHGAP45, TAOK1, PARP12, SPARCL1, JOSD2, YARS2, PCDH10, RNF166, ZNF148
